Paper: PMC10057491
Source: Rummagene, which extracts columns of genes from supplementary tables. Genes are given as human symbols even where the study used another organism, and not in the table's order.

Column: jcm-12-02287.nxml--Gene_Variants
Caption: **Table 3**  Frequency of SNV/Indel variants in Tiers 1 and 2 found in NGS resultsTier 1KRASBRCA1BRCA2Tier 2TP53PIK3CAPTENFBXW7ESR1FGFR2SPOPNOTCH3MSH3FGFR4NF1CREBBPARID1A
Genes (16): FGFR2, FGFR4, BRCA1, MSH3, NOTCH3, NF1, BRCA2, PTEN, ESR1, CREBBP, PIK3CA, ARID1A, SPOP, FBXW7, TP53, KRAS
